Paper: PMC10879883
Source: Rummagene, which extracts columns of genes from supplementary tables. Genes are given as human symbols even where the study used another organism, and not in the table's order.

Column: fneur-14-1334131.nxml-Table_2-Gene_symbol
Genes (6): GZMB, JUNB, NR1D1, NR4A1, PLEK, SAMD9
